Paper: PMC11310243
Source: Rummagene, which extracts columns of genes from supplementary tables. Genes are given as human symbols even where the study used another organism, and not in the table's order.

Column: 424_2024_2969_MOESM1_ESM.docx-0-Target_gene
Genes (11): ACTB ADM EGLN1 EGLN2 EGLN3 EPAS1 HIF1A IL6 PDK1 SLC2A1 TNF
